Paper: PMC13575156 (part 12 of 18)
Source: Rummagene, which extracts columns of genes from supplementary tables. Genes are given as human symbols even where the study used another organism, and not in the table's order.

Column: 42003_2026_10802_MOESM7_ESM.xlsx-tsCP_e28vse37_results-Unnamed_11
Genes (1329): SPHKAP, LRRC17, L3MBTL4, RAB3B, NDP, ATP1B1, MYO5B, ANO5, ALDH1L1, ANOS1, RAB27B, MGST2, KCTD3, NHSL1, MEF2C, NANP, CNTN3, PFKFB1, ATF7IP2, TSPAN11, GSTO2, BAALC, AGTPBP1, PRXL2C, ANO4, PEA15, BEAN1, IL1RAP, PPP1R17, PRR7, NAPB, SLC7A2, TNFSF11, IFFO2, LRRTM1, RASGEF1A, WWC2, PID1, ARFGEF3, CFAP45, PPFIA2, TPM1, CHST9, ARHGAP28, TMEM17, OLIG2, SERPINB1, HCRTR2, SLCO4C1, DIO2, SLC30A10, UBIAD1, SNX25, SALL2, DACH2, ADCYAP1, KIF9, KCNJ10, CUX2, MSANTD1, KCTD18, ADRA1A, MAP3K1, PRKCQ, VEGFC, MANSC1, HSPA9, AKAP9, RACGAP1, GBE1, S1PR1, TLL1, APOD, KLF4, ENDOD1, SLC9A9, HMGCR, CACNG3, URM1, ADCY1, SORCS1, FASTKD1, PTPRO, NOS3, PRMT8, TMEM204, SMARCD3, GPR22, LARP6, FZD4, PNMA2, ITPRID2, FSCN2, FAM199X, E2F5, ILDR2, RCBTB2, TMEM117, HES4, MTUS2, REV3L, FGF1, NIPAL4, WNT2, ADAMTS9, DHCR7, FBLL1, CHRM1, HEATR5A, CALN1, TEK, UST, VSTM2A, HS3ST1, ITGA6, CD99L2, DUSP9, COBL, GGTA1, CYP17A1, DAAM2, SAMD9L, FHL1, SPIN2A, SLC60A1, PDE8A, VGF, EHD3, PTCD2, OLFML2A, CLRN1, TAB3, CMAS, TBC1D4, L3HYPDH, COL22A1, CRP, PARP10, GRIN3A, JDP2, LAMA4, IL17D, RAB6B, HTR2C, EIF4E3, MRPL45, ZDHHC23, SPP1, ATIC, SHC3, DOC2A, QRFPR, TRADD, PNOC, OSCP1, NR3C2, STK32A, ZNF770, FBN1, LSAMP, GPC5, S100A6, HS6ST3, RAP1GDS1, TMEM200C, LYPD6, FLT1, MGAT5, LPAR6, CRISPLD1, GRID2, RHOBTB1, SLITRK3, STAC, SATB2, KIAA1958, XBP1, SLC38A3, LRRC27, DLEU7, CDH10, STPG4, HACD1, ZBTB20, PTPRK, CSMD1, GRINA, EGR1, ITM2A, TGFA, NLGN4X, ETS1, UBE2QL1, ARHGAP22, ZBBX, SLC7A5, SLCO1A2, ZNF699, UTRN, AGPAT3, STX11, GRIA4, PHF20, MANEA, KIF3B, F2R, KCNJ16, RAB31, DNAH5, NT5C1A, C1QL2, PAK6, THBS4, HPCAL1, ETV4, LRRC75B, BNIP1, C1QL1, DOK5, ANKRD22, PDGFRA, CREB5, BDNF, NCS1, NDRG2, ITPR2, OMG, NQO2, CCDC184, TACSTD2, SLC35G2, PIGK, CFAP61, PRDM16, NCAM2, LAMA2, PDZRN4, SCRG1, AVPR1A, ROR1, ZNF704, NRIP1, CSMD3, RORA, GJB1, ARL15, LORICRIN, HEBP1, FLRT2, CLIC5, CYP46A1, HES6, KLHL32, MET, PDLIM5, RHPN1, GNA14, CCDC50, DUSP16, EPB41L4B, SPRN, RAB33B, PCDH9, ARHGDIB, GNAZ, FAM167A, SPRY4, SHISA2, NKX2-2, NAAA, STS, LZIC, CACNA1C, DNAH7, KRT19, ADAP2, STYK1, CCDC32, GPR75, OLAH, BDH1, YPEL4, FAR2, GAREM1, PREPL, F8A1, LPL, NEURL1B, EBF4, RDH13, LANCL3, SCHIP1, PCDH17, KCNH4, COMMD9, RCAN1, NPEPPS, LRRC73, LAMP3, POU3F4, RASSF9, SELENOP, PEX2, NR1D2, MSN, SPATS2L, CACNG2, MME, AMER3, TM4SF1, WWTR1, RTL5, SYT9, OSBPL6, EMP2, CCDC169, PABPC5, LHX2, SUCLA2, NTN1, TP63, FRY, NRROS, GCLM, ALCAM, ADAMTS10, STAU2, SLC44A1, RTP1, DAB2, CSRP1, AOX1, NTF3, UQCR10, OCIAD2, LYPD6B, GALR1, COL11A1, AK5, SOSTDC1, DOC2B, USP19, RDH12, ROBO2, STMN2, MLIP, GDA, MXRA8, UBASH3B, PRR16, SERPINE2, WDR86, ASS1, NWD2, TRPV2, PCDH15, CYS1, KCNK9, UNC5C, GAMT, HSPB3, PTPN13, CDH18, GRM1, PAMR1, PFKP, FUT9, DNAJC22, PAQR8, LINGO2, EDNRB, PCBD2, SUMO3, MYO10, GYG1, CDH6, RALYL, POPDC2, PIP5K1B, CLEC2B, VCAM1, TMEM229B, IFT57, FGF14, DNER, GATA4, SCN3B, SALL1, CA3, CNKSR2, NDUFAF1, GALNTL5, PROM1, MATN1, GPR137B, ADGRG6, EGLN3, UNC13A, GLIS3, MT3, RASSF3, GOLGB1, SLC16A7, RAPGEF5, SYNPR, KBTBD3, CD109, CLDN23, LDLR, FAM131C, DAW1, TMEM177, NRP1, TENM1, CD247, BTBD17, MAP9, HDAC9, VSNL1, SGMS1, TRMT1, DUSP5, PLOD1, PNPLA3, MYOF, CKMT1A, CPVL, VPS50, GFAP, COPRS, GAP43, AIDA, PITPNM3, NSDHL, DYNLRB2, GRAMD2B, CHST2, SLC67A2, OXCT1, TACR3, KCND2, MSRA, PLXNA4, UCHL1, STX4, PARD3B, XKR4, IQSEC3, RGS7, FBP1, MTA3, BEND6, NEBL, RASGRP3, FOS, SIAH2, RGS2, HMGCLL1, KCNQ4, ALDOA, POLR1F, TCERG1L, STXBP6, PRUNE2, GPM6B, SPOCK3, COL19A1, ZFR, ARHGEF38, ANKRD55, STAT4, RASL10B, GRM7, RIMS2, PRKG1, PCSK2, SYT1, CAND2, MYO5A, CDKL2, CCDC124, ME1, GVQW3, MOK, SMIM10L2A, NETO1, FBXL7, HLF, KCTD13, TRIM58, FAM124A, SLC26A4, LDAH, DHCR24, GLOD4, GINS1, ATXN1, CRH, PPM1H, CHRM2, SNPH, DTNA, ATL3, NPM3, ALDH9A1, ECE2, DZANK1, LMBRD1, RIOX2, GNAT2, CYP51A1, NSL1, INF2, BEND7, FBXL2, TMEM271, POFUT3, SLC66A3, RERG, XYLB, KLHL42, MICAL2, ACER2, FAM43B, RHOV, SVIP, HTR1D, SRARP, TSHZ2, TAGLN, FADS3, PALM3, ZIC3, PCDHA4, SYT4, C1QL3, PRRG3, SPON1, FSTL5, ID3, SETD7, GCAT, PLK5, SLC17A6, LANCL2, ITGBL1, TMC7, ITGB8, ZNF518A, COG5, PRKCB, MRPS27, SELENOM, PDK4, BMPR1B, ARHGAP18, ELOVL5, RFT1, ARHGAP24, TMEM254, VWC2, AK3, PLA2G4A, BCAN, GMFB, NHERF2, TRPC4, PTCHD1, ATRNL1, GRP, RIMBP3, SHISAL2B, TFPI, TCEAL1, PHACTR2, KLF9, TFEC, ST6GAL2, KRCC1, AMOT, CYRIA, KCNA2, KDR, NR2F6, FILIP1, SEMA3C, ROBO3, CDC25C, ITPKA, NT5E, ADGRA1, TMEM51, ACOT7, ARID5B, CYB561, DERL1, ARHGEF26, ST8SIA5, MAPRE2, GPR88, LHPP, PLPP3, KIF23, ADGRB3, ZNF232, ENTHD1, SPTB, RIMS4, ADCY8, CHN1, RNF145, RAPGEF1, CYTH3, JPH4, SEMA3B, SEZ6L, GNS, RARB, ADAMTSL3, CD96, PTH1R, CDH20, AKAP7, MTHFD1L, RASL10A, TCTA, PRRT1, CADM2, PEAK1, RPE65, MAOB, SEPTIN9, MBLAC2, DCLK1, PBK, DLG1, KCNF1, OLIG1, LDHA, N4BP2, DLC1, CHD5, NOSTRIN, STUM, ACSL4, KCNH7, AIG1, DKK1, PSD3, HEBP2, VWDE, NGLY1, DYNLT3, VPS41, CXCL12, SYT2, KLHL2, GRAMD1C, SCG2, SEMA3D, AAGAB, LYRM9, FN1, NUDT7, SSC5D, ZNF37A, EGFR, SHTN1, CNTN4, ATP1A2, GNPDA1, CACNA1D, SYNGAP1, CHCHD3, NME2, TRHDE, CCDC183, NXN, STK39, SLCO5A1, SOWAHB, SASH1, TPPP, LASP1, ISM2, B9D1, GPM6A, ZDBF2, SBSPON, IL13RA1, CRACDL, PKLR, IGFBP3, PDP2, GPR85, LUM, GULP1, TMEM26, LUZP2, CPD, GATM, ZDHHC2, ST8SIA4, TRIM7, LRRN3, KCNS1, CBLN4, TWF1, EPB41L4A, CHN2, SEMA6D, CAMK2B, ADARB2, TRIM47, ANO3, EPM2AIP1, ASIC4, ICA1, RASSF5, PTPRJ, PRKAA2, FGF12, CRYM, ARHGAP20, NXPH2, CLCN2, HTR1A, ERICH3, CALD1, NIBAN1, CACNA2D3, CREB3L1, CDH7, FCGR2B, NLRP1, PARVB, TF, F12, ATP8A1, NELL1, SAMD12, PCDH19, HTR5A, GRM4, HYI, RGS11, VOPP1, PPP1R14C, FASTKD2, RSPO2, PTGER3, DSC3, CNTN1, PLSCR1, CD4, FXN, CAPNS1, KCNG3, ZNF507, ZNF365, NKIRAS1, DTD2, DYRK2, TNKS2, MEGF10, NAV2, GPR83, PIGL, NR2E1, ARMCX4, FER, AP2B1, MTARC2, GHSR, GALNT13, PLXDC2, IMMP1L, SIL1, KCNS2, ICAM2, NME8, PDE1B, PIK3R1, SCD, SEPHS2, RFLNB, TBX3, SLC27A2, EFEMP1, IFIT2, APCDD1, KCNT2, CHPT1, PPP2R2C, CRTAP, UBE2E2, PRRG1, IGF1, GDPD2, GABRA4, CLDN1, RASGRF2, PCSK1, PEMT, MCF2L2, PTPRT, TMEFF2, CSPG5, POU3F2, FKBP4, PPP1R1A, RPS19, RBMS1, RCAN2, PTK2B, PRKCA, GABRG1, PEBP1, PRSS12, GJA1, ESM1, TMEM102, FNDC9, TOR3A, SNTG1, TMEM18, MAGEB4, ARHGAP26, SERGEF, ARHGEF3, WDPCP, EGR3, SLC35A5, OLFM3, TEFM, CAMK2N1, PJA2, KCNA3, HTR6, ID4, RGL1, SLITRK5, TSC22D3, ATP6V1E2, RIT2, GREM1, TRIL, SLC15A2, MAP3K5, LGI1, CCK, NQO1, RNF125, HAS1, KIF11, TMEM200A, DHRS3, SGK3, LRTM2, NEK2, LOC102724560, FAXDC2, ATP1B2, PTN, KLHDC9, TRIM3, VNN2, DGAT2, DSC2, KCNH5, PTGFR, CADPS2, KCNK3, ETV5, TRAPPC3L, DOCK10, EEF2K, DCAF4, KCNQ5, UBE2N, MFSD1, ARHGAP42, NEXMIF, CAMK1, GMNC, JAZF1, SMPD2, CAV2, PTPRE, ME2, SLC1A3, CDK14, FNTB, LRRC3, L3MBTL3, EPHX2, PDIA2, VIP, RAB18, TREML1, GRPR, STAMBPL1, AKAP11, SEMA4A, CDH9, NEURL1, NTRK2, TMIE, NECAB2, REG4, SLCO1C1, PLPPR4, RBP4, TANC1, RALA, CNTNAP3, KIAA0825, FAM110A, TMOD1, LAMA1, GOSR2, PRAG1, THBS1, UNC13C, KIF5C, FOXO1, RNF227, CDCA7L, SHFL, KERA, MAP1B, DUSP10, THNSL2, BCL2L10, GIMAP1, PSMD10, PCDHA1, PTPN5, CALHM5, FBXO2, KRT72, GPRIN2, SLFN13, KLHL14, YDJC, TMEM176A, ARAP2, MTMR9, RGCC, ERO1B, VWC2L, PKIA, NECAB1, ORAI2, PPM1M, CPS1, LRP1B, TMTC1, SCOC, NALCN, CCDC80, SOX9, AKAP6, KSR2, LPAR1, CRTAC1, LRRC10B, KIAA1671, KCNC2, SIRPA, NTSR2, TMEM100, RBM11, ETV1, USP14, CCDC178, SLC44A5, UBE2E3, AP5S1, ANGPTL2, INPP4B, ID1, SMC4, CAVIN2, WNT11, GRB10, GFPT1, ADAP1, MAOA, PLSCR4, TMEM132E, ST8SIA3, STARD4, MARCHF11, MFAP3, PRMT6, IGFBP5, CNRIP1, ADRA2A, PLCD3, ACACA, SYNJ2, MAL2, NEK6, THAP1, SDC2, SH3GLB1, EYA4, LRRC55, TLCD4, PRTG, AIM2, CXADR, DYNC1I1, FAAP20, PPP1R9A, AHNAK, LIMCH1, BHLHE40, IGSF11, SLC2A13, NACC2, VSTM5, LATS2, DERA, TMEM272, ADAMTS2, GJD2, EIF2AK2, ODAD3, M1AP, ST6GALNAC3, SPINK5, RCAN3, ZMYND11, SLC22A15, VMA21, BRMS1L, MAPT, SPTBN1, E2F8, DPYD, CPNE2, PCMT1, EPHA3, DNAH11, EPB41L2, ADCY7, FAM110C, MMD, RSU1, TP53I11, HMGCS1, AZIN1, FGF9, NFKBIA, MPZ, ABHD4, PEX7, CYTIP, NDST3, VSX1, SPTLC2, GJA3, RASGRP1, COL8A1, CYP7B1, DUSP6, LRGUK, NIPAL2, CNTNAP2, GPHN, DIAPH2, HS6ST2, CIT, LRRC8C, ZYG11B, PCDH20, ANXA5, SEMA3A, LRRK2, EPS8, SLC16A14, FUT8, PLPPR1, RSPH4A, RWDD3, PRKAR1B, RNF112, CYP4X1, CEMIP2, FGF10, OSBPL1A, UPP1, CARD10, XRCC4, ENPP1, CEBPD, CACNA2D1, VAMP2, METTL4, MTURN, STMN4, CD14, DIPK1C, ANKRD46, CNTN6, SC5D, ACSL3, OPRK1, TSPYL5, PDE9A, ETF1, CCSER1, PDE7B, DEUP1, PRKAR1A, LMO4, NTS, ADAM11, ALDH1L2, KIF6, HPS3, SYNE1, FOSB, CALCRL, ZFHX4, MRPL44, DGKI, TSACC, HCN3, SSR3, NPY5R, TAC1, EXOC4, FCRL6, INTU, RFTN2, FGF22, SNX10, TMEM107, VAT1L, SEC16B, ATE1, ZFP37, LRRC8B, LFNG, ANGPT2, DMRTB1, DKK3, SOX10, WSCD1, IGFBP7, NEGR1, NPTXR, PGR, GCNT2, IGFBP4, CCKBR, ZRANB3, VANGL1, BCAP31, RGS3, PLA2G7, RUBCNL, LRRC3B, MIA3, PHGDH, FZD6, CALB1, HTRA1, SYNGR1, SLITRK4, PRORP, RGS7BP, RRAGB, SRGN, TPPP3, TMEM260, HNMT, ITGA4, ST6GALNAC5, DHX32, TNC, B2M, KCNA6, SPEF2, SLC7A1, GRIN2A, HSD17B12, HEPACAM, ADAMTS15, MAN2A1, TRMT9B, SYT16, VWA3B, DBX2, DTX4, PIK3R5, THSD7A, KCNIP4, SGCG, TMEM123, SCN9A, VXN, GRM5, SNRNP35, PITX3, PCSK6, KLHDC8A, PTPN3, FHAD1, ABCB4, PPFIA3, THEM6, ZHX2, PTCHD3, ZNF41, PRKG2, TSPAN4, EFHC1, SPR, INSIG1, SPRY2, RASSF10, SACS, BABAM2, NRSN2, PPA2, CAMK2D, BMP2, SLC1A4, BHLHE22, ADD3, SOX17, TRPM3, HCN4, SERPINH1, TIPE3, LGI2, KCNV1, FBXO16, TRPC5, KBTBD11, SERP2, SFXN4, NPY1R, DGKB, TMEM196, HMOX1, ABLIM1, SCN2A, NCAPD2, DUOX2, PTGS2, TM6SF1, RHOJ, NDUFAF7, SLC39A12, ATP6V1C1, MICU1, CA10, SLC30A4, SLC5A7, THRB, RBM24, CXCL14, KCNJ2, PNP, KCNJ4, KLF6, MAL, NR3C1, SUMF1, GIPR, MFAP3L, FASN, AFF1, FRZB, RAB15, BEGAIN, DSCAM, CSGALNACT1, RCN1, SLC16A6, POU3F1, ACAT2, NLN, PLXNC1, EPHA4, LYSMD2, WDR1, VWA1, GTF2IRD2, KLHL13, PALM2AKAP2, LYRM1, QPCT, SPARC, SLITRK2, PDGFA, ANXA3, RAB36, FFAR4, GPR149, HTATIP2, HEG1, TMOD3, CXXC4, NDFIP2, SDC1, AQP4, WWP1, PAM, CFAP144, LNPK, INAVA, DPPA2, EEF1AKMT4, SPC25, ABCA5, MATK, CMTM5, DPYSL3, FECH, PPP1R12B, KCNH1, PCDH11X, AKR1E2

Column: 42003_2026_10802_MOESM7_ESM.xlsx-tsCPi_e37vse42_results-Unnamed_1
Genes (357): ID2, DUSP16, PKNOX1, CADM1, ARHGEF37, PHF21B, SCRT2, KCTD15, PDE1C, ZSCAN2, DNA2, ZFHX4, ELAC1, LCORL, LRRTM3, TRIB2, EPB41, ZFP90, CDH2, ZSWIM4, RPL10, HMGA1, HOXD4, KCNG1, IKZF2, KLHL28, ALG8, SHB, CDH18, EZR, PTMS, ZFP69B, LIX1, PENK, MATR3, CACTIN, FLRT2, ZNF3, MEX3C, ZCCHC12, SNRNP27, PPP1R10, UBALD2, NES, UNC5D, MRPL39, TBC1D1, DTNB, TBX21, DDX18, RND3, SLC35F2, ZNF709, RSL1D1, DACH2, ROBO1, MLLT3, GPR85, CENPV, DSCAML1, CNIH4, CCNJ, PIH1D1, ZNF329, SHISAL2B, NEUROD6, RPL11, SUN2, AKAP8L, KMT5B, SFRP1, CALM1, RIPK4, FAM107B, SIAH1, VASH2, SLF1, ASCC1, FBXL14, MSH2, NIN, KGD4, CCDC71L, SRSF2, RBM6, SNX7, HNRNPM, MRPL48, RNF227, SNRPD3, CBLN1, BRD1, CDK4, DERL1, MTUS1, MEX3B, HDAC2, GALR1, ZFP14, NDUFAF1, RPL13, ADAMTS7, DBR1, ZNF746, NFYA, MACROH2A2, IP6K2, PRPF3, SMO, MAN1C1, SMARCA2, FZD7, ZNF583, FOXQ1, PLXND1, ZNF558, DHRS4, PALMD, NEUROD1, EFHC1, ZFP30, BLOC1S3, CSNK1E, TRA2A, PTH2R, APLNR, EXOSC3, TMEFF2, IER5, IGF2BP3, NUAK1, SYPL2, TSPAN13, EDARADD, HPGD, KCNJ3, PAFAH1B3, LMO3, PRTFDC1, RCN1, PLK5, TRIM71, ADAMTS5, MSRA, SEMA3D, IGF1R, PAIP1, ZNF286A, BHLHE22, NQO2, VPS72, DISP3, PLXNA2, SMARCE1, RAI14, SLAIN1, ERVFRD-1, ZSCAN12, DDX21, SKAP1, ZBTB12, MDGA1, ZNF146, KERA, CHEK1, ZNF646, FOXG1, ZNF829, GPC2, CFP, OGFOD3, NEUROD2, NCKAP5, CLIC4, TP53BP2, ILF3, FRMD4B, PPID, MEX3A, RPS5, CDCA7, INTS14, NMBR, TIAM2, SIAH3, MGME1, IDH2, LRRC75B, TDRP, MBTD1, TLE5, UBE2E3, ZNF518B, DPY19L2, ARHGAP28, SMAD9, PIK3R3, NTS, RNF122, TRIM26, LRTM3, ZNF398, ZFP37, ZNF8, MSTN, CYTIP, KIAA1549, HDX, LIPT2, IGFBPL1, SAXO6, KDM5A, TCP11L2, KIF26A, ART5, STK32B, DERA, SULF2, RSPO3, AAMDC, SH2B2, RPS3, BUB3, BEND3, CECR2, DPYD, CHCHD2, ZNF703, POU2F2, TEFM, RNF182, HNRNPA0, MEIS2, MN1, PAK2, CDKN1C, NT5DC1, DACT1, EZH2, SMARCAL1, LRP3, LSM4, TMEM131L, SYTL3, DCT, CREB1, EPHA3, CCDC14, GPR52, FBLN1, MACROH2A1, NDP, NFIB, CCDC167, ZNF624, PLEKHG2, PHF20L1, DNAAF10, GTF2IRD1, PNRC2, H1-0, TOX3, G3BP1, FAM117B, SHISA7, FAM110B, IGF2BP1, TBR1, PPP1R14B, GSE1, NT5DC2, RMI1, ZC3H10, DAB1, RPL34, COL2A1, PLXNC1, MCM7, SCUBE3, HMGN5, MYCN, ACVR2A, SERINC2, SEMA3F, ZFHX3, MAS1, ZBTB10, TXNRD1, LRCH2, FAM161B, NIT1, SOX11, POPDC2, VCAN, AHSG, IGSF3, FKBP5, CHURC1, ZNF300, NRP2, RTP1, ZNF215, POU3F2, HUNK, AUTS2, FAXDC2, BAZ1A, FEZF2, ZNF263, PELI2, TAF7, LRP12, ZFP82, HNRNPAB, UTP23, MAP4K5, RPL26, HDGF, GSTM3, TCF12, EIF3D, PCDH8, AMIGO2, EED, ZCCHC3, TP53INP1, TMEM44, ASS1, CUX2, PCBP4, CABP7, NIFK, OFD1, SNRPD1, MYCL, ZBED8L, PRKD3, PTPRN2, ADAT2, SLA, ITPR1, IGDCC3, ZNF618, P4HA3, LMNB1, IL17RD, GLA, ZNF485, BDNF, PBX1, WDR20, SYNE2, FAT4, MACROD1, ASF1A, GPR37, MAP4K4

Column: 42003_2026_10802_MOESM7_ESM.xlsx-tsCPi_e37vse42_results-Unnamed_11
Genes (719): C1QA, DIO2, TIAM1, RORA, PCDH20, TDRD12, AGTPBP1, SERINC5, MAP1A, DUSP26, MAP2K1, CDC42BPA, LAMP5, TNFAIP6, CDK6, LOC102724560, GNG4, B3GLCT, ZNF365, SIDT1, SH3RF1, SLC2A13, GDF10, PDZD2, SCRN1, PHF24, GJA3, CCN1, PCSK1, SCN2A, ADCY1, XYLT1, GABBR1, CDKAL1, VEGFA, ZFX, KCNH1, RAVER2, RCBTB2, CHRDL1, ICOSLG, CDKN2C, FSTL3, LRTM2, SMIM17, STS, GRK3, ERICH3, CD9, CAMTA1, S1PR1, VWC2L, RBCK1, NALF1, CPLX2, DLK2, NRSN2, SOX8, SATB1, TMEM132B, CACNG5, APBB2, PAK6, JAZF1, PMP22, NFYC, NEB, MATK, PTX3, TCF24, PDGFRB, PSD3, PHGDH, LCK, RAPGEFL1, IL4R, RAP1GAP2, IQGAP2, SLC6A7, DAB2, ANKRD27, TRHDE, ADAM23, LNX1, P2RY8, SLIT3, IQSEC2, MEF2A, VSTM2L, CENPE, MICAL2, EHD3, TLK1, F3, CNTN1, ATP1B2, DPP4, MT3, SERPINI2, SFMBT2, TOMM40, KCNIP2, CSRNP1, LMO4, RGS9, RGS14, REC114, CORIN, GFRA3, GPHN, ARF3, GJA1, PARVA, ACTN1, AHCYL2, ATRNL1, TMT1A, SEPTIN14, SLC7A3, PLCB1, DIPK1C, SLMAP, TRPC4, DEPP1, ABHD3, PPP1R16B, GPR26, PRODH, EPS8, STAC, TAFA4, GNG7, CENPF, CNTNAP3, ITGA6, SLC17A7, CLSTN2, P4HA2, PIK3R5, GALNT14, MYRIP, SLC6A1, SLC15A2, TPP1, SYNJ1, CLVS2, CAMK2B, SPTB, ARHGAP26, SAT1, STRIP2, CORO7, SPRN, KCNJ10, ATP1A1, RGS11, SRSF5, PLCXD3, MPZ, SV2B, RASGRP1, CD99L2, CD47, RHOF, CHGA, SLC4A4, VSNL1, ACTN2, OSBPL6, SYP, GRIN2A, PARS2, ANO4, CBX6, SIAH2, HEXIM1, ITGB5, EPHA10, ELP4, PKP2, SLC7A8, GNPTAB, ST8SIA5, PRMT8, TMEM51, ATP6V0D1, EIF4G3, LRRC55, SV2C, PAM, KRT19, INHBA, NPAS2, CEND1, KCNS2, TCERG1L, SPON1, KCNA6, SPC24, DACH1, IGFBP3, PHYHIP, MTMR7, LAMA1, TFPI, SLC24A2, SBSPON, CYP17A1, CAMKK2, SPEF2, PTGR3, WWP1, SLC30A10, PDGFRA, FREM2, CDK14, CYP46A1, SYNGAP1, KLF10, CYLD, DHRS3, IL1RAP, GRAMD1B, MCTP2, MRC2, SLC4A2, EEF2K, FMN1, PARM1, RAB27B, RSRP1, SYNM, DRP2, CYBA, BBC3, SNURF, GDPD2, NR1D2, PDGFB, PLAUR, ANOS1, KCNN1, RAB3B, EFCAB5, PLPP3, FECH, TANGO2, DCAF6, CACNB1, AMN, SLC38A3, DBX2, HPN, TMC7, CA11, GABRD, PDE4A, KMT2D, GAP43, ID4, ADARB1, SALL1, NDRG2, NR2E1, LMTK2, FANCD2, ANK1, EDNRB, FARP1, SLC25A37, MAP2K4, PCDHA1, PRKAA2, FST, NPTX2, HES4, DIRAS3, SCN8A, ATP8A1, CSF1R, PYGB, CACNA2D3, GRIPAP1, LYPD3, SGTB, DNALI1, PHLPP2, PLCD3, CRB1, PRRT1, SYT13, NCOA7, GREM1, TUBA4A, PER3, CACNA1G, CRH, GNMT, MEIKIN, BMPER, HIVEP2, FUT1, DGAT2, ENDOD1, DDX3Y, TNS1, F12, RIMKLA, PLA2G12A, ZDHHC23, SLC6A9, KIAA1217, ARSB, ADAMTS1, CAPRIN2, HAPLN1, PDE4C, ADK, SOX10, ATP1A2, TMOD1, ARC, CAMK2A, TESC, ALCAM, MAGI3, FAM163B, ERC2, MEGF10, MAGI1, INF2, PRUNE2, SCD, HRH1, L3MBTL1, RAB15, APBA1, PREX2, PLAAT1, METTL27, PDZRN3, ZCCHC2, RPH3A, ABHD6, GLS2, DOC2A, COL6A3, RASD2, DIAPH2, ZFP36L2, SLC9A9, CGREF1, NFE2L2, LGI1, NPTXR, GDA, SLCO1C1, ZC3H12B, FZD4, DNAJC27, LYPD6B, RPE65, RFX4, MYLIP, DUSP9, TTYH1, CASZ1, EPHA8, CCDC80, SYT1, RBFOX3, THY1, EPB41L1, SLC12A5, CAMK2G, CYP4X1, PLAAT3, OXCT1, NPY1R, RAP1GDS1, OPRK1, PEX19, KCNC4, SHISA6, FOS, WNT2, FAM163A, VPS52, ENPP2, WHRN, AKAP5, ITPK1, RTL10, KCNA2, GJD2, THBS1, GMPR, CRACDL, OTX1, DUSP5, BMP7, SYN2, HBEGF, NPPC, CCND2, FMO1, TPBG, KCNT2, EPHA7, TMBIM1, TMEM38A, AMDHD1, KCNJ16, CPLX3, MYORG, SDC2, COBL, FCGR2B, SLC7A14, CSDC2, CALHM2, FHDC1, ARHGAP6, IGFBP5, FXYD1, FILIP1, NDRG4, ODAPH, PNPLA3, ATP2B4, IFFO2, EPAS1, KDM3A, BCL6B, IQSEC3, PTCHD1, PALM2AKAP2, CALML4, CADPS, DOCK1, RAI2, ATP10B, LGI4, MEF2B, PDGFA, ATOSB, AGBL4, PRKCB, ANK2, KIAA1671, HTRA1, AHI1, NR4A1, TRMT10A, MLIP, BCAN, AKAP7, MAP3K21, PTGR1, ACSS1, GPR137B, C1QL2, TOP2A, ANKRD34B, RFTN2, SYNE1, SMPD1, TMEM151B, PDE1B, MFAP3L, PDE8A, TSPAN12, KCNC2, HPSE2, ITPKA, STK17B, PAK1, NR1D1, ALDH1L2, LYPD6, ZFP92, CD82, DLG1, PLAGL1, FRMPD1, MCUR1, WASF3, RASGRF2, FAR2, CPNE4, ASIC2, GSDMA, DPF3, MAPK3, PSD, CNP, OLIG1, CCK, GARNL3, USP9Y, AEBP1, IMPA2, B3GNT2, KLF9, DLC1, HSPB8, AFG2A, SPOCK2, NOTCH2, NEFH, KCNN2, RARS2, CDKL2, CDS1, FAM131B, THBS2, CLSTN3, TRPM2, CNTNAP1, RBMS1, JADE1, FAM43A, LRRC73, PRKAB2, SLITRK2, EGR1, GDE1, SIGLEC10, PANX2, CPT1A, ANGPT2, WSCD1, GPR37L1, RELL2, LGI2, SLC2A6, SNAP91, PADI2, PAX6, PRKCD, TMEM91, CABP1, CPNE6, EPHA4, KDM5D, ST6GALNAC6, ARHGAP29, ASTN2, UNC5C, GPD1L, LCP1, DDIT4, TRIM3, HLF, MAL2, BRINP1, RRAGD, NHERF1, CYP1B1, PCDH19, SEMA6D, RAB6B, DLG3, MMD, MAP9, CX3CR1, GRINA, ADRA2A, CCN3, CPLX1, DGKB, TMEM132C, CNKSR2, PTK2B, CREB5, VWA5B2, MMD2, MRTFB, LFNG, ERF, BHLHE41, COL24A1, ABLIM2, SPTBN1, SORCS1, ITPR2, DKK3, INPP1, ARHGAP44, TIPARP, NT5E, SNX16, CAMK2D, LARGE1, PPP2R5B, NR3C1, SLC6A11, RUNX2, USP2, NAALAD2, VAMP2, TTC9, JUNB, SYT17, TEAD1, PLXDC2, SEMA7A, CDKL5, SLC36A1, PCSK2, FGFR2, TEC, AHNAK, PPFIA4, EPB41L2, EGFR, ITGBL1, PON3, DOCK10, TMEM132E, PDLIM5, ATP10D, DLGAP2, PRKCA, ADD3, TMEM254, SYN1, NTM, CSPG5, PLD3, EGR3, ARRDC4, DUSP6, RBFOX1, OSBPL1A, CKMT1A, COL3A1, SLC8B1, PFKP, SLC1A3, SLC9A5, PMEPA1, CIART, HABP4, BHLHE40, COL12A1, RIMS2, PPARGC1A, PEG3, AGAP2, CIT, KANK1, SLCO4C1, ROBO3, ANGPTL2, DENND1C, UST, CEP131, KLHL1, PLD5, RINL, ROBO2, MCF2L2, ZNF521, SLC7A2, PACSIN1, ACTC1, ZBBX, OLIG2, MAPK12, AMPH, SOX9, PPP2R2C, JPH1, MEF2C, HEPACAM, CRY2, SLC4A10, SNX25, TIMP3, REM2, TMEM117, SLCO2B1, TMEM272, MATN4, COL14A1, IL10RA, CDKN1A, APC, KIF5A, BIN2, RGS9BP, LANCL1, KIRREL2, NPY, PHACTR2, SNAP25, ZNF275, ATXN1, LINGO2, SHROOM2, ALDH1L1, KIF3B, CA10, SCG2, GFRA2, HES1, LYNX1, PLSCR4, HAP1, CALN1, OGDH, GPR150, KCNH3, PLA2G4A, SELENOM, CAV2, VWF, CCDC8

Column: 42003_2026_10802_MOESM7_ESM.xlsx-tsCPo_e37vse42_results-Unnamed_1
Genes (241): CAT, HCN1, SORCS3, AMIGO2, TP63, REEP1, MSTN, FAXDC2, TPPP3, OFD1, TBR1, ASCC1, C1QL3, FZD7, BHLHE22, ZBTB10, ZNF3, CECR2, DERL1, SNX7, H2BC21, MSL3, SEMA3D, LSM4, HS3ST1, DMRT2, ETFA, TAF7, CHURC1, SEMA3A, SFRP1, ARHGDIB, NTN1, LRRTM3, SORCS2, PAX2, ARHGAP28, MYO1B, RNF8, CDK10, CHST9, CLEC2B, SCUBE3, THEM6, PBX1, SORCS1, MX2, RNF227, GPR37, EFHC1, IGSF21, TMEM200C, SYNE2, CALB1, RSL1D1, NDUFAF1, FLRT2, CHST8, MSRA, HACD3, UTP23, LRFN5, CTSO, ZNF703, SYT6, SCHIP1, ZNF583, ADGRG6, GPC2, B3GNT5, RAI14, SYK, NDN, LRIG3, MACROH2A1, DUSP16, MBP, NFIB, PTH2R, RNF122, EPHB1, LBH, CD274, NT5DC2, RSPO3, IGFBPL1, TSC22D3, AKAP8L, IP6K2, HS3ST2, ST6GALNAC5, GPR85, LDB2, ZNF771, SOX11, IGF2BP1, NXPH4, TMEM50A, XPNPEP3, RCL1, AKAP12, CBLN1, SLA, ENTHD1, PLCXD3, PEX5L, ADCYAP1, EED, RND3, CCT6A, SMAD9, BLVRA, EPHA3, SERTM1, BRINP2, ROR2, PDE9A, SLF1, MAS1, PRKD1, ZFP14, FOSL2, IER5, CHODL, SLIT3, MOGAT1, METRNL, POU6F2, MPV17L2, MGARP, HMGA1, CENPV, STK32B, TLN2, FGF9, RIPK4, IL33, GALNT17, PIK3R3, GLP1R, FGF18, AUTS2, FAM161B, SOX5, INA, PCBP3, PALMD, NQO2, DNAAF10, NR4A3, PRTFDC1, NEUROD6, DTNB, FRMD4B, DCT, B3GAT1, CDH2, ZCCHC12, JSRP1, NDP, MPDZ, SUPT7L, SLIT2, CLDN1, ADSS1, RNF182, ZNF114, COL9A2, TXNRD1, DCC, NSG2, DPYD, GRIK3, PLD5, CTH, KCNF1, BCL11B, TMEM178A, ADPRM, LIN28B, RBM43, METTL18, KERA, KBTBD11, ACOX2, STUM, LMO3, PHF21B, L3MBTL4, NEUROD1, RABEPK, MMP15, CDCA7, FKBP5, TAFA5, TACR3, MIEN1, CLRN1, SIAH3, TP53BP2, COQ5, SERF2, TRIM71, MACROH2A2, ADAMTS7, GLRA2, TLE5, TRIM68, FUOM, SULF2, PAPPA2, PNRC2, MGME1, FAM107B, ELOVL1, KIF26A, MLLT3, P4HA3, CACHD1, RCN1, IGF2BP2, RMI1, SH3YL1, NRP2, FEZF2, FOXP2, SSTR2, ZC3H10, UBE2E3, RCN2, LIPT2, VOPP1, ZNF618, CRYM, CA8, ID2, SAYSD1, HS3ST5, TMEFF2, RPS19, CNTNAP2

Column: 42003_2026_10802_MOESM7_ESM.xlsx-tsCPo_e37vse42_results-Unnamed_11
Genes (477): NPPC, MEF2C, MICAL2, LFNG, CADPS2, ARHGAP29, LRTM2, RBP4, MMRN2, HBEGF, FAT3, CDC42EP1, CEP78, SEMA7A, GFY, P2RY8, SLCO2B1, FNTB, CCN1, SLC12A5, KCNJ16, COL5A2, DBX2, HMG20A, ADGRL4, SLC20A2, SLC17A7, AQP4, SCG2, NIBAN1, MAL, EPHB6, CAMKK2, SERINC5, EPS8, KCNA3, INHBA, CDKN2C, P3H3, PAG1, KCNH3, CHGA, CREB3L2, DLG1, USP9Y, UNC5B, TWF1, MAL2, NOTCH3, CHRM1, HPSE2, ELK3, CEP131, KIF11, ADAMTS6, CNTNAP3, NRROS, CHRNB1, KNL1, RFX4, CLMP, NRSN2, TGM2, CA3, NPAS2, TMEM132E, PACSIN1, PKP4, ARID5B, PANX2, SLC7A8, RASSF2, DHRS3, BRINP1, LIMCH1, AKAP7, MYOF, ATP1A1, PDGFRB, CASKIN2, DUSP14, CSF1R, NPY5R, SNTG1, CACNG3, REC114, RGS5, PMEPA1, NT5E, ADK, MYO10, CX3CR1, CLSTN2, LYNX1, CPNE4, DLK2, KIRREL2, VPS52, OPRK1, ANK1, SPC24, MATK, ITPR2, PIK3R6, MYBL2, TRMT9B, STX11, CUX2, FECH, ACADM, OLIG2, CIT, MCTP2, THY1, ADGRF5, KCNJ10, ENDOD1, CYTH3, TCF24, TIPE1, ALDH1L1, CD9, HEPACAM, DIPK2A, SYNE1, STAC, GAB1, SFMBT2, PAM, DRP2, KDM3A, MCAM, LGI1, DUSP26, KCNH5, HEYL, GPR37L1, ATXN1, KCNH1, JHY, PLCD3, MAP3K21, ABCC9, SATB1, ACER2, ARHGAP18, FAM163B, ACCSL, ALCAM, LAMB4, PER3, RAB3B, NFYC, TEC, GJD2, GABRG3, EVA1C, CPT1A, CGNL1, IQSEC2, LUZP2, FZD4, SLC7A2, ST8SIA5, NTRK2, DIAPH2, LANCL3, RAI2, OSBPL6, RASGRF2, MAP3K4, SLC38A3, CBLB, TRHDE, SLC6A1, SLC8B1, OLIG1, SLC6A9, CYBA, ADD3, TNC, SYNPR, EFCAB5, GDF10, DNALI1, NID1, PMP22, SCRN1, NFE2L2, LDLRAD4, PROSER2, SAT1, PKHD1, SLCO4C1, CCN3, TTYH2, CD93, TPBG, KCTD3, FBN1, R3HDM1, VWA5B2, OSBPL1A, TEF, PFKFB3, ITGB5, F3, RASGRP1, HAPLN1, RINL, SLC4A10, SELENOM, CDH20, REM2, KCNH7, ADCY1, KCNK9, PDE4A, CCNB2, SRGAP3, LYN, C1QL1, BAG3, SAMD9, EPHA2, PDE8A, LAMP5, AGFG1, ARHGEF15, RBM22, PLPP3, RORA, TIMD4, KLHL13, ERRFI1, TMT1A, BCAN, EPAS1, SLCO1C1, VWF, METTL27, GIMAP7, RBCK1, SHROOM2, ANXA11, EPHB4, ATP2B4, SMIM17, BMPR1B, GCA, ZNF366, SLCO1A2, PALM2AKAP2, AKAP5, TEX15, TEAD1, KDM5D, AHNAK, CALML4, SCN2A, NME8, CA11, SLC7A14, THBS1, TMEM132B, LAMA2, KCNMA1, GDPD2, COL11A1, BIN2, ANOS1, HPN, CACNA1C, COL6A2, CDKL5, SRSF5, PLOD2, FN1, SCN9A, FST, AVPR1A, PDZRN3, GREM1, MME, DEPTOR, RBP1, PREX2, PRICKLE2, CACNA1D, UTRN, ACVR1, SLC45A3, IL1RAP, UNC5C, CENPF, SOX9, CCND2, FOXN2, FLT1, LRIG1, SGSM1, DDX3Y, SLC15A2, TMEM131, EPHA6, CNKSR2, ZFX, GUCY1A1, FGF5, ANO4, SMC1B, NPTXR, NLGN4X, PSD3, LMF2, PLD3, RHOBTB1, HSPB8, RBMS1, TIAM1, CCDC82, PDE1B, TMEM65, TBL1X, GABRG1, CNTNAP1, DEPP1, PPIP5K2, SGK3, ABCA9, NXPH3, DGKB, CCDC150, STS, TRMT10A, CLCN2, APBB2, ARHGEF17, GDA, MAF, GLIS3, GALNTL5, EGR3, ACTN1, RGS11, SDCBP2, PRKAA2, C1QL2, GRIA4, FGF12, ZFP36L2, GULP1, SMAD7, VLDLR, CCDC8, EFNB2, ADAM12, PAK6, LPL, LEF1, KLF9, LGALS9, SYNGAP1, TINF2, CAMK2B, DOC2A, RBFOX1, HS6ST2, JPH1, LRRC73, AGTPBP1, FNBP4, COL12A1, SPTB, MPP7, ID4, DOCK1, PARVA, ATP1A2, EGFR, ETV6, PITPNM3, IGFBP4, ALS2CL, ZNF438, NRIP1, TENM2, CACNA1G, ABI3, EGR1, LRRTM4, TFPI, CAV2, POU3F4, VCAM1, SYNM, PRICKLE1, PRDM16, NPBWR1, PDGFRA, ROBO3, MYORG, KLF10, KCNA2, TNFRSF11B, CCDC3, CD82, SPOCK3, ZDHHC23, SLC9B2, SEPTIN14, SYT9, PIK3R1, SLC6A11, RTL10, BBC3, NR1D2, KIFC2, NPY, FGFR3, PRODH, CAPRIN2, TMEM117, SLC1A3, MAP1A, PLAAT1, ACVR1C, TIMP3, PLSCR4, GK, PTK2B, TMEM26, FUT8, CSRNP1, GRIN2B, ATP1B2, CCDC80, NPY1R, KCNS2, DOCK10, PON3, ADAMTS9, ACTN2, ZFP36L1, L3MBTL1, TMEM91, DUSP6, DGKI, PHGDH, ANGPT2, MEF2A, SIDT1, CRYBG3, MATN1, SH3BGR, NR2E1, ADAM23, SLC2A13, RTL5, SLCO2A1, GSTM2, CPXM1, ACTC1, PIMREG, RAP1GDS1, TOP2A, EDNRB, HIVEP2, PRPH, NTM, FAM43A, ABCA5, EIF4G3, TNS1, BEND6, DDIT4, JADE1
